Paper: PMC2529294
Gene lists read by software from the paper's tables and supplementary files (Rummagene). Names were converted to human gene symbols, whatever the organism studied; row order is not kept.

Column: 1471-2121-9-46.nxml--Primer
Caption: checked for quality, and then hybridized with the Affymetrix Human Genome133A GeneChips, containing over **2**  Top six genes with the highest p-valueC-MetSOS2CPT1APDLIM7TSC22D2CD44
Genes (6): SOS2, MET, DPP4, ANPEP, CD44, GAPDH

Column: 1471-2121-9-46.nxml--Gene_name
Caption: checked for quality, and then hybridized with the Affymetrix Human Genome133A GeneChips, containing over **2**  Top six genes with the highest p-valueC-MetSOS2CPT1APDLIM7TSC22D2CD44
Genes (5): PDLIM7, TSC22D2, CPT1A, SOS2, CD44
